Paper: PMC3661225
Gene lists read by software from the paper's tables and supplementary files (Rummagene). Names were converted to human gene symbols, whatever the organism studied; row order is not kept.

Column: ijo-42-05-1523.nxml--Gene_symbol
Caption: focused on the focal adhesion pathway and the 48 genes contained within this pathway (**Table IV**)  Expression of target genes by miR-218 involved in focal adhesion pathwaysHRASLAMB3ITGA4PAK2COL4A1SHC1ACTN1CRKLGSK3BARHGAP5LAMC1TNCPPP1CCRHOACOL11A1PXNCAV2IGF1RLOC100291393FLT1MAPK9CCND3PIK3CDITGB4PPP1CBTNNCOL5A1PDPK1PAK1THBS1VAV3PDGFRAAKT3EGFRSHC4PARVAPRKCBSHC3RELNFLNCPIK3R1COL1A1ITGA10SRCACTN4IGF1CCND1
Genes (46): ACTN1, ACTN4, AKT3, ARHGAP5, CAV2, CCND1, CCND3, COL11A1, COL1A1, COL4A1, COL5A1, CRKL, EGFR, FLNC, FLT1, GSK3B, HRAS, IGF1, IGF1R, ITGA10, ITGA4, ITGB4, LAMB3, LAMC1, MAPK9, PAK1, PAK2, PARVA, PDGFRA, PDPK1, PIK3CD, PIK3R1, PPP1CB, PPP1CC, PRKCB, PXN, RELN, RHOA, SHC1, SHC3, SHC4, SRC, THBS1, TNC, TNN, VAV3
